Source: Rummagene, which extracts columns of genes from supplementary tables. Genes are given as human symbols even where the study used another organism, and not in the table's order.

Genes (8): CAT, GPX1, NOS1, NOS2, NOS3, NQO1, PON1, SOD3
Column: 1471-2407-12-617.nxml--Genotyped_SNPs

Paper: PMC3546059
